Paper: PMC8414716
Gene lists read by software from the paper's tables and supplementary files (Rummagene). Names were converted to human gene symbols, whatever the organism studied; row order is not kept.

Column: 12859_2021_Article_4327.nxml--Target_names
Caption: Based on the case study, we can acquire drug-target pairs with the highest (top **5**)  The novel interactions predicted by DTI-HeNE and corresponding evidence provided by external databasesCYP11B2PDE11AALOX15BPDE9ACYP21A2ADRA2CHTR2BDRD5CHRM4CHRNA5GABREGABRR2SCN2AESR1ESR2PGRARGABRB2GABRA6DRD2
Genes (20): GABRA6, CYP21A2, CHRM4, GABRR2, CHRNA5, ESR2, DRD2, PDE11A, AR, ADRA2C, GABRB2, DRD5, PDE9A, HTR2B, PGR, SCN2A, GABRE, CYP11B2, ESR1, ALOX15B
